Paper: PMC8446661
Source: Rummagene, which extracts columns of genes from supplementary tables. Genes are given as human symbols even where the study used another organism, and not in the table's order.

Column: fphys-12-717911.nxml--Unnamed_0
Caption: to be inhibited, while arachidonic acid (z-score = 2.31) was predicted to be activated (**Table 5**)  Causal network regulators between Phb1+/− and WTSREBF2Arachidonic acidNR1H4IGF1SREBF1SCAPBTG1PTPN1INSRATP7B
Genes (9): PTPN1 SCAP ATP7B BTG1 INSR SREBF2 SREBF1 NR1H4 IGF1
